Paper: PMC10263444 (part 1 of 2)
Source: Rummagene, which extracts columns of genes from supplementary tables. Genes are given as human symbols even where the study used another organism, and not in the table's order.

Column: NIHMS1890046-supplement-Table_S3__Bulk_RNA-Seq-Based_Naive_CD4_T_Cell_Differential_Gene_Expression__Related_to_Figure_4.xlsx-Fetal_vs_Adult-Unnamed_0
Caption: genes (clusters 4 and 5) highlighted in Figures 4B and 4C and listed in **Table S3**
Genes (1697): AASS, ABCA10, ABCA3, ABCB1, ABCB9, ABCD2, ABI3, ABTB2, ACAA2, ACACB, ACBD4, ACER1, ACHE, ACKR2, ACKR3, ACOT11, ACOT7, ACSL1, ACSL6, ACSM3, ACTG2, ACTN4, ACTR1A, ACVR1C, ADA, ADAM12, ADAM19, ADAM23, ADAM8, ADAM9, ADAMTS6, ADAMTS7, ADAMTSL1, ADAMTSL2, ADAMTSL5, ADD2, ADGRG5, ADGRG6, ADIPOR2, ADM2, ADPRM, ADRA2B, ADSS1, ADTRP, AFF2, AFMID, AGPAT4, AGPAT5, AHR, AHSA1, AIF1, AIF1L, AJAP1, AKAP3, AKAP7, AKR1C3, AKTIP, ALDH4A1, ALG1L2, ALOX12B, ALOXE3, ALPK2, AMDHD1, AMIGO1, AMMECR1L, AMN, AMPD2, AMPH, ANGPT1, ANGPTL6, ANKK1, ANKRD13B, ANKRD18A, ANKRD24, ANKRD30BL, ANKRD50, ANLN, ANXA1, ANXA2, AOAH, AP1M2, AP1S3, AP2S1, APBA1, APC2, APH1B, AQP8, AR, ARC, AREG, ARG2, ARHGAP29, ARHGAP32, ARHGAP39, ARHGAP42, ARHGAP8, ARHGEF26, ARHGEF40, ARHGEF7, ARID3A, ARMCX1, ARPC1B, ARPC5L, ARPP21, ARRDC3, ARRDC5, ARSK, ARTN, ASB1, ASB12, ASB9, ASF1B, ASGR1, ASIC1, ASMTL, ASPM, ASTL, ATAD3A, ATF3, ATG2A, ATOSB, ATP1B1, ATP1B3, ATP2B3, ATP6V0A1, AURKC, AUTS2, AXL, AZIN2, B3GALT4, B3GNT8, B4GALT2, B4GALT6, BAIAP2, BAIAP2L1, BAIAP3, BANK1, BARX1, BASP1, BATF, BBC3, BBIP1, BBS2, BCAR1, BCAS4, BCAT1, BCL11A, BCL2, BCL2A1, BCL2L2, BCL6, BCL6B, BCL7A, BCOR, BEND3, BEND4, BEX2, BEX5, BFSP1, BHLHE40, BID, BIK, BIRC5, BLVRA, BMF, BMPR1A, BOK, BPGM, BSG, BSPRY, BST1, BTBD3, BYSL, C10orf105, C11orf21, C11orf96, C12orf42, C12orf75, C14orf132, C19orf38, C1R, C1orf21, C2, C2orf66, C3orf52, C5AR1, C7orf57, CA12, CABLES1, CABP4, CABYR, CACNA1F, CACNA1I, CACNB2, CALCRL, CALHM2, CAMK1, CAMKK1, CAMSAP2, CAMSAP3, CAND2, CAPG, CAPN3, CAPS2, CARF, CASTOR2, CATSPERG, CAVIN1, CBARP, CBFA2T3, CBX1, CBX2, CBX5, CBX7, CBX8, CCDC107, CCDC13, CCDC163, CCDC167, CCDC180, CCDC194, CCDC28B, CCDC50, CCDC9B, CCER2, CCL20, CCL28, CCNB2, CCND1, CCND2, CCNE2, CCR4, CCRL2, CCT6B, CD109, CD1D, CD200R1, CD248, CD302, CD38, CD40, CD58, CD79A, CD79B, CD82, CD84, CD93, CDC14B, CDC34, CDC37L1, CDC42BPB, CDC42EP2, CDC42EP4, CDC45, CDC50B, CDC6, CDCA5, CDCA7, CDH23, CDH26, CDH3, CDHR2, CDK1, CDK18, CDK2AP1, CDK4, CDK5, CDK5R1, CDKN1A, CDKN1B, CDNF, CDT1, CDYL2, CEACAM1, CELA1, CENPE, CENPF, CENPU, CEP112, CEP126, CEP15, CEP295NL, CEP55, CEP68, CERS3, CFAP53, CFAP96, CFB, CFL2, CHAC2, CHGB, CHI3L2, CHKA, CHMP3, CHN2, CHP1, CHRNA3, CHRNA6, CHRNE, CHST15, CHST2, CHSY1, CIBAR1, CIMAP1C, CISD3, CISH, CKAP2L, CKS1B, CLDN1, CLEC18A, CLEC4D, CLIC3, CLIC4, CLIP3, CLIP4, CLN6, CLSPN, CMPK2, CMYA5, CNNM1, CNTLN, COA3, COA5, COA7, COL11A2, COL18A1, COL1A1, COL1A2, COL27A1, COL3A1, COL4A5, COL5A1, COL5A2, COL6A1, COL9A2, CORO1C, COTL1, CPEB2, CPQ, CPT2, CPXM1, CR2, CRB3, CREB5, CRELD2, CRIM1, CRIP1, CRIP3, CRISPLD1, CRISPLD2, CRYGN, CSF1, CSF3R, CSRP2, CST3, CST7, CTDSPL, CTIF, CTLA4, CTNNA1, CTNNAL1, CTRC, CTRL, CTSB, CTSF, CTSH, CTSL, CTSW, CTSZ, CTU1, CUX2, CYB561, CYB5A, CYGB, CYP2C8, CYP2S1, CYP4F22, CYRIA, CYSLTR1, CYSTM1, CYTH3, DAAM1, DACH1, DACT3, DAPK1, DAPK2, DAPK3, DBN1, DBNDD1, DCAF12, DCBLD1, DDAH2, DDB2, DDR2, DDX43, DENND2C, DENND6A, DEPDC1B, DEPP1, DERL3, DET1, DGAT1, DHCR24, DHCR7, DIPK1B, DIXDC1, DLC1, DLG2, DLG3, DLG4, DLG5, DLL1, DLX2, DMTN, DNAH14, DNAI2, DNAI3, DNAJA4, DNAJB5, DNAJC6, DNASE1L1, DNMBP, DOCK3, DOK1, DOLPP1, DORIP1, DPF3, DPPA4, DPY19L2, DRAM1, DRC4, DRC5, DSCAML1, DTL, DUSP4, DYNC2H1, DYNLRB2, DYNLT1, DYRK3, E2F1, E2F2, E2F7, E2F8, EBF1, EBF4, ECE2, ECHDC3, ECI2, EDA, EDAR, EEPD1, EFCAB10, EFNA1, EFNB2, EGR2, EGR3, EHD4, EIF4E3, ELAPOR1, ELF3, ELFN1, ELL2, ELOVL3, EMILIN2, EML5, EMP1, EMP3, ENC1, ENO1, ENO2, ENPP2, ENPP3, EOGT, EPAS1, EPDR1, EPHB3, EPHX1, EPOP, ERN1, ERVH48-1, ESPL1, ESPNL, ESR1, ETHE1, EVA1A, EVI2B, EXD3, EXPH5, EXTL2, EZH2, EZR, F12, F2R, F2RL1, F5, FADS1, FADS3, FAM111B, FAM124A, FAM131A, FAM13A, FAM153A, FAM169A, FAM171B, FAM174B, FAM216A, FAM222A, FAM241B, FAM90A1, FANCA, FANK1, FAR2, FARP1, FAS, FASN, FBLN2, FBP1, FBXL16, FBXL8, FBXO2, FBXO32, FBXO34, FCER1G, FCGBP, FCHSD1, FES, FGF11, FGF22, FGF9, FGFBP2, FGFR1, FGFR3, FHL2, FKBP2, FKBP4, FKTN, FLNC, FLT1, FLT4, FN1, FNBP1L, FNDC7, FNIP2, FOSL1, FOSL2, FOXM1, FOXP4, FREM3, FRMD4A, FRMD6, FSCN1, FSD1, FSTL3, FURIN, FUT3, FUT5, FZD3, GABBR1, GABRR2, GAD1, GADD45G, GALNT18, GALNT6, GAS2L1, GAS6, GAS7, GATAD1, GBGT1, GBP1, GBP5, GCH1, GCNT1, GCSAML, GDPD5, GFOD1, GFOD2, GHRL, GINS2, GINS3, GIPR, GJC2, GLB1L3, GLIPR1, GLIS3, GLS2, GNA11, GNA15, GNAI1, GNB3, GNB4, GNG2, GNG4, GNG8, GOLGA7B, GOLGA8Q, GOLIM4, GP1BB, GP5, GPR153, GPR157, GPR171, GPR19, GPR63, GPRASP1, GPSM2, GPX1, GRAMD1B, GRB7, GRHL1, GRID2IP, GRIN1, GRIP1, GRM2, GRTP1, GSE1, GSK3A, GUCA1B, GUCY1A1, GZMA, GZMM, H2AC11, H2AC17, H2AC18, H2AC6, H2BC12, H2BC18, H2BC21, H2BC5, H2BC7, H2BC8, H3C10, H3C12, H3C6, H4C12, H4C9, HAVCR1, HBEGF, HCAR1, HEBP2, HEMGN, HEMK1, HERC5, HES1, HES4, HEY1, HFE, HGD, HHIP, HIC1, HID1, HK2, HLA-DOA, HLA-DOB, HLA-DPA1, HLA-DPB1, HMGB3, HOMER1, HOPX, HPDL, HPGD, HPSE, HRH2, HSBP1L1, HSD17B13, HSD17B14, HSD17B3, HSF4, HSP90AA1, HSPA1A, HSPA1B, HSPA2, HSPA4L, HSPA6, HSPB1, HSPD1, HSPE1, HTR6, HUS1B, HVCN1, HYAL2, HYLS1, ICAM1, ICAM4, IDNK, IFI27L2, IFIT3, IGF2BP1, IGF2BP2, IGF2BP3, IGFALS, IGFBP2, IGFBP4, IGFBP5, IGSF9B, IKZF2, IKZF4, IL12RB2, IL13, IL18RAP, IL2, IL21R, IL23A, IL2RB, ILDR2, INAFM2, INSR, IPCEF1, IQCN, IQGAP3, IRAK3, IRF1, IRF4, IRF6, ISOC2, ITGA1, ITGA11, ITGAM, ITGB1, ITGB6, ITPKC, ITPRIPL1, JADE3, JAG1, JAG2, JHY, JPH1, JUP, KALRN, KANK1, KANK2, KAZN, KBTBD6, KCNA2, KCNA3, KCNC3, KCNG3, KCNH2, KCNH4, KCNJ12, KCNK5, KCNK6, KCNMB1, KCTD1, KCTD11, KCTD15, KCTD21, KDF1, KDM4D, KDSR, KHDC1, KHDRBS3, KIAA0408, KIAA0930, KICS2, KIF11, KIF14, KIF15, KIF18B, KIF20A, KIF21A, KIF23, KIF24, KIF26B, KIF2C, KIF4A, KIF5C, KIF7, KIFC1, KIRREL1, KIT, KLF10, KLF4, KLF8, KLF9, KLHDC7B, KLHL15, KLHL25, KLRC4, KLRG1, KLRK1, KNL1, KPNA5, KRT18, KRT72, KRT73, KRT74, KRT77, LAG3, LAMC3, LAMTOR2, LANCL1, LCA5, LCP1, LDB2, LDLR, LDOC1, LETM1, LGALS12, LGALS4, LGR4, LHX3, LIMS2, LIN37, LIPC, LMCD1, LMNA, LMO4, LMTK3, LONRF3, LPCAT2, LPCAT3, LPIN3, LRFN4, LRP1, LRP11, LRP12, LRP1B, LRP5, LRP6, LRRC1, LRRC2, LRRC32, LRRC39, LRRC7, LRRC75A, LRRN1, LRRN3, LSMEM1, LSR, LTBP1, LTBP3, LTF, LUZP1, LY86, LYL1, LYN, LZTS1, MAF, MAFA, MAFF, MAFG, MAGED2, MAGI3, MAJIN, MAML3, MAP1A, MAP1LC3A, MAP1S, MAP2K1, MAP2K3, MAP3K20, MAP3K21, MAP3K5, MAP3K6, MAPK11, MAPRE3, MARCKS, MARCKSL1, MARK2, MATCAP1, MATK, MBLAC2, MBOAT2, MBOAT7, MBTPS2, MCAM, MCC, MCEE, MCEMP1, MCOLN2, MCOLN3, MCTP1, MCTP2, MCUR1, MDGA1, MDK, MEAK7, MEFV, MELK, MEOX1, MEP1B, MEST, METRNL, MEX3B, MEX3D, MFSD2A, MFSD6L, MGAT5B, MGLL, MGP, MGST2, MICAL2, MICAL3, MID2, MIMS1, MIOX, MISO1, MKI67, MLC1, MMP11, MMP14, MMP28, MMRN1, MMRN2, MOCS1, MON1A, MORN3, MPDU1, MPP2, MPPED2, MPZL1, MPZL2, MRC2, MROH7, MSR1, MT1F, MTCL1, MTCL2, MTCL3, MTERF2, MTHFD1L, MTX3, MUC20, MVD, MVK, MYBL2, MYCN, MYL11, MYL6, MYL6B, MYO15A, MYO18B, MYO5A, MYO6, MYOM1, MYOM2, MYORG, N4BP3, NAALADL1, NAB2, NACC2, NADK, NAMPT, NANP, NASP, NAV1, NBEA, NBPF15, NCALD, NCAPH, NCKAP5L, NCR3LG1, NDFIP2, NDN, NDNF, NDRG4, NECTIN1, NEDD4, NEFH, NEFL, NEK6, NEO1, NET1, NEU1, NEU4, NEXMIF, NFE2L3, NFIA, NFKB2, NFKBID, NHERF4, NHSL3, NIBAN1, NINJ1, NINJ2, NIPAL4, NKD2, NKG7, NKPD1, NKX3-1, NLGN2, NLGN3, NLRP14, NLRP3, NME9, NOTCH4, NOX1, NOXA1, NPAS2, NPDC1, NPTX1, NPTXR, NR2F6, NR3C2, NR4A1, NR4A3, NR6A1, NRCAM, NREP, NRGN, NRIP3, NRM, NRN1, NRN1L, NRP2, NSUN7, NT5DC2, NTNG2, NTRK1, NTSR1, NUDT16, NUSAP1, NUTM2A, NUTM2E, NYNRIN, OCM, OPLAH, OR52N4, OR56B1, OSBP2, OSGIN1, OSM, OSR2, OTUD7B, P2RX1, P2RX6, P2RY1, P2RY14, P3H3, P3R3URF-PIK3R3, P4HA3, PACC1, PAIP2B, PAK1, PALD1, PALLD, PAM, PANK1, PAQR4, PARD3, PARVB, PATJ, PATL2, PAWR, PBX1, PCDH12, PCDHGA1, PCDHGA10, PCDHGA11, PCDHGA12, PCDHGA2, PCDHGA3, PCDHGA4, PCDHGA5, PCDHGA6, PCDHGA7, PCDHGA8, PCDHGA9, PCDHGB1, PCDHGB2, PCDHGB3, PCDHGB4, PCDHGB5, PCDHGB6, PCDHGB7, PCDHGC3, PCDHGC4, PCDHGC5, PCED1B, PCGF6, PCLAF, PCTP, PDCD1, PDE4A, PDE4D, PDE6G, PDGFA, PDIA4, PDIA6, PDK1, PDLIM1, PDXP, PDZD2, PDZD7, PEG3, PER3, PERP, PEX11G, PEX12, PEX7, PFKFB2, PFN2, PGAP1, PGBD1, PGM2L1, PHACTR1, PHETA2, PHF23, PHLDB2, PHLDB3, PIEZO1, PIGZ, PIK3AP1, PIK3R3, PIK3R6, PIM1, PIM3, PIP5KL1, PIWIL2, PKIG, PKP2, PLA2G4A, PLAUR, PLB1, PLCB1, PLCB4, PLCD3, PLCH1, PLCH2, PLD6, PLEC, PLEK, PLEKHA2, PLEKHA5, PLEKHB1, PLEKHB2, PLEKHD1, PLEKHG1, PLEKHG3, PLEKHH2, PLEKHO2, PLIN5, PLLP, PLPP3, PLPP6, PLSCR1, PLXNA4, PMEPA1, PMVK, PNMA3, PNMA8A, PODXL, POLE2, POLR1G, POU5F1B, PPFIA3, PPFIBP1, PPM1L, PPM1N, PPP1CA, PPP1R14B, PPP1R16B, PPP1R18, PPP1R1C, PPP1R3E, PPP1R9B, PPP2R5B, PPP4R4, PRCP, PRDX1, PREX1, PRICKLE3, PRICKLE4, PRKAG2, PRKAR2B, PRKCG, PRKN, PRL, PROM1, PROX1, PRPH2, PRRT1, PRXL2B, PSMB3, PSMC3IP, PTER, PTGER2, PTGFRN, PTGIR, PTGS2, PTK7, PTMS, PTPN22, PTPRB, PTPRK, PTPRM, PWWP3A, PXMP2, PXYLP1, PYCARD, PYCR1, PYCR3, QPCT, RAB11FIP5, RAB17, RAB25, RAB32, RAB33A, RAB34, RAB35, RAB38, RACGAP1, RAD51AP1, RAD54L, RADX, RAI1, RAI14, RALB, RALBP1, RALGPS1, RAMP1, RANBP10, RAP1GAP2, RAPGEF5, RARA, RASGRF2, RASGRP3, RASSF2, RASSF8, RAVER1, RBBP8, RBBP9, RBFOX2, RBM11, RBM43, RBMXL2, RCOR1, REELD1, REG4, RELT, RFX2, RGMA, RGMB, RGS1, RGS13, RGS16, RGS19, RHOBTB1, RHOBTB3, RHOU, RHOV, RIBC1, RIC3, RILPL2, RNASE6, RNF122, RNF135, RNF17, RNF175, RNF19B, RNF222, ROBO1, ROR1, RORA, RRAD, RRH, RRM2, RSPH4A, RTKN, RTKN2, RTN3, RTN4RL1, RUFY4, RUVBL1, RWDD2B, RXRA, S100A11, S100A9, S100B, S100P, S1PR2, S1PR3, SAC3D1, SACK1D, SACK1F, SACK1G, SACK1H, SAMD12, SAMD3, SAMHD1, SAMSN1, SANBR, SAP30, SAPCD2, SARDH, SARM1, SASH1, SAXO5, SBK1, SBNO2, SCARB1, SCARF2, SCCPDH, SCD, SCN9A, SCNN1A, SCPEP1, SDCBP2, SDK1, SDK2, SEC23B, SEL1L3, SELENOM, SELP, SEMA3B, SEMA7A, SEPSECS, SEPTIN11, SEPTIN5, SERAC1, SERP2, SERPINB6, SERPINF1, SERPINF2, SERPINH1, SERPINI1, SESN3, SFT2D3, SGCB, SGK1, SGSM1, SGTB, SH2B2, SH2D2A, SH2D4A, SH3BGRL2, SH3GL1, SH3PXD2B, SH3RF1, SH3RF3, SHB, SIAH3, SIGLEC6, SIK2, SIPA1L2, SIRAL1, SIRT2, SKAP2, SKI, SKIL, SKOR1, SKP2, SLC12A7, SLC16A14, SLC16A2, SLC16A3, SLC16A6, SLC17A7, SLC18A2, SLC1A4, SLC1A5, SLC22A13, SLC22A17, SLC22A4, SLC25A19, SLC25A20, SLC25A29, SLC25A4, SLC25A42, SLC26A7, SLC29A1, SLC2A9, SLC38A3, SLC39A14, SLC3A1, SLC40A1, SLC43A3, SLC46A1, SLC4A1, SLC4A11, SLC4A5, SLC4A9, SLC52A2, SLC5A2, SLC5A3, SLC5A6, SLC60A1, SLC6A8, SLC7A3, SLC7A5, SLCO4A1, SLCO4C1, SLFN11, SLFN12L, SMAD1, SMAD6, SMARCD3, SMC4, SMCO4, SMIM13, SMIM3, SMOX, SMPDL3B, SNAI3, SNCA, SNN, SNTG2, SNX11, SNX24, SOAT2, SORBS1, SORCS3, SOX4, SOX8, SP6, SPAG1, SPARC, SPART, SPATA6, SPATA6L, SPATS2L, SPECC1, SPEF2, SPINDOC, SPMIP4, SPMIP8, SPON1, SPRED2, SPRY1, SPRY2, SPRY4, SPRYD7, SPSB1, SPSB2, SPTBN4, SPTBN5, SRF, SRRD, SSBP4, SSX2IP, ST3GAL6, ST6GALNAC1, ST8SIA1, STAP1, STAP2, STARD4, STARD8, STIP1, STK31, STK32C, STMN1, STON1, STON1-GTF2A1L, STOX2, STRC, STRIP2, STX11, STX1A, STX1B, STX6, SUGCT, SULF2, SUOX, SVIP, SWAP70, SYAP1, SYCE2, SYDE2, SYN1, SYNGR3, SYNJ2BP, SYT13, TAFA1, TAGLN2, TARP, TARS1, TBC1D10B, TBC1D16, TBK1, TBXA2R, TBXAS1, TCEAL3, TCF4, TCF7L2, TCP10L, TDRD12, TEAD1, TECTA, TEDC1, TEF, TEKTIP1, TENM1, TESC, TESK1, TESMIN, TET3, TFAP2E, TFCP2L1, TFPI, TGFA, THAP8, THBS1, THEMIS2, THRA, TIFA, TIGIT, TIMD4, TIMELESS, TIMP2, TIMP3, TINCR, TJP3, TK1, TKTL1, TLE1, TLE3, TLN2, TLR10, TLR6, TMBIM1, TMEM119, TMEM156, TMEM184A, TMEM184B, TMEM192, TMEM200A, TMEM217, TMEM220, TMEM232, TMEM240, TMEM25, TMEM272, TMEM45B, TMEM50B, TMEM62, TMEM88, TMPRSS11E, TMPRSS3, TMPRSS5, TNF, TNFRSF12A, TNFRSF18, TNFRSF1B, TNFRSF21, TNFRSF4, TNFRSF9, TNFSF11, TNFSF14, TNFSF8, TNK1, TNNI3K, TNRC18, TNS2, TNXB, TOB2, TOGARAM2, TOMM20L, TOP2A, TOR3A, TOX, TOX2, TP53I11, TP53I3, TP63, TPH1, TPI1, TPPP, TPTE2, TPX2, TRABD2A, TRAF4, TRAM1L1, TRH, TRIM22, TRIM7, TRIM71, TRIO, TRIP10, TRIQK, TRO, TRPC1, TRPM2, TSEN2, TSHZ2, TSPAN13, TSPAN2, TSPAN32, TSPAN5, TSPO, TSPYL5, TTC12, TTC34, TTC7A, TTC8, TTK, TUB, TUBB4A, TUBG2, TUFT1, TUSC1, TUSC3, TXLNA, TXNIP, TXNRD1, TYMS, TYRO3, UBALD1, UBE2D1, UBE2T, UBTD2, UGDH, UHRF1, ULBP1, UNC45A, UNC5B, UNC93B1, UPK3B, USHBP1, USP2, USP30, USP35, UST, VANGL1, VANGL2, VASH1, VASH2, VASP, VCL, VDR, VEGFA, VIPR2, VXN, WASF1, WDFY4, WDR47, WDR86, WEE1, WHRN, WIPI1, WNT2B, WNT5A, WNT7A, XDH, XKRX, YARS1, YBX3, YPEL4, YWHAH, ZBED3, ZBP1, ZBTB34, ZBTB37, ZBTB38, ZC3H12B, ZC3H6, ZDHHC11, ZDHHC11B, ZDHHC14, ZDHHC24, ZFHX3, ZFP36L2, ZFPM1, ZFYVE21, ZFYVE9, ZGLP1, ZIM2, ZKSCAN8, ZNF101, ZNF154, ZNF19, ZNF2, ZNF208, ZNF215, ZNF229, ZNF23, ZNF287, ZNF296, ZNF385A, ZNF391, ZNF404, ZNF423, ZNF441, ZNF462, ZNF469, ZNF473, ZNF483, ZNF510, ZNF543, ZNF550, ZNF618, ZNF619, ZNF662, ZNF667, ZNF668, ZNF699, ZNF704, ZNF711, ZNF730, ZNF768, ZNF80, ZNF853, ZNRD2, ZNRF1, ZSWIM5, ZSWIM6, ZW10, ZWINT

Column: NIHMS1890046-supplement-Table_S3__Bulk_RNA-Seq-Based_Naive_CD4_T_Cell_Differential_Gene_Expression__Related_to_Figure_4.xlsx-Fetal_vs_UCB-Unnamed_0
Caption: genes (clusters 4 and 5) highlighted in Figures 4B and 4C and listed in **Table S3**
Genes (639): A1BG, AASS, ABCA3, ABCB9, ABCD2, ABCG1, ACER1, ACHE, ACOT7, ACSL1, ACTG2, ADAMTSL2, ADD2, ADGRG6, ADRA2B, ADRB2, ADTRP, AGBL2, AHNAK, AHSA1, AIF1L, AKAP5, ALOX5, AMN, ANKRD55, ANLN, ANXA2, AP1M2, APLP2, ARC, ARG2, ARRDC5, ASB12, ASMTL, ASPM, ASTL, ATF3, ATOSB, ATP1B3, ATP9A, AZIN2, B3GNT5, B4GALNT3, BAIAP2, BAIAP3, BASP1, BATF, BCAR1, BCAT1, BCL2, BCL2L2, BCL6B, BCOR, BHLHE40, BMF, BNIP5, BTBD8, C17orf107, C21orf58, C22orf15, C5orf63, CA12, CABLES1, CABP4, CACNB2, CACYBP, CAMSAP3, CAND2, CARF, CAVIN1, CBARP, CBR4, CBX7, CCDC102B, CCDC180, CCDC30, CCL5, CCNB1, CCT6B, CD14, CD200, CD200R1, CD248, CD84, CD93, CDC42EP4, CDC6, CDCA5, CDH3, CDHR1, CDK6, CDKN1A, CDKN1C, CDS1, CDYL2, CELA1, CEP15, CFAP47, CHGB, CHKA, CHN1, CHORDC1, CHRNE, CHSY1, CISH, CKB, CLIC4, CLSPN, CMYA5, CNN3, COL1A1, COL3A1, CORO1C, CPA5, CPT1A, CRABP2, CREB5, CRIP3, CRISPLD2, CSF1, CSRP2, CST7, CSTF3, CTH, CTRC, CXCR3, CXCR5, CYSTM1, CYTH3, DACT3, DDAH2, DENND2C, DENND3, DEPDC1B, DEPP1, DET1, DHCR24, DHCR7, DLG3, DLL1, DLX2, DNAAF4, DNAI3, DNAJA4, DNAJB5, DPF3, DPYSL4, DRC5, DTL, DUSP19, DUSP4, DYNLL1, DYRK3, E2F1, EBF4, ECHDC3, EDAR, EEF1A2, EFCAB10, EFHD1, EFNA3, EFNA4, EFNB2, EGR1, EGR2, EGR3, EGR4, EHD4, ELF3, ELFN1, ELL2, EMP1, EMP3, ENPP2, ENTPD7, EPAS1, EPHB3, EPHX3, EPOP, ERBB3, ERRFI1, ESR1, EVA1C, EXO1, EZR, F2RL1, FA2H, FADS2, FADS3, FAM124A, FAM153A, FAM222A, FAM228B, FAM241B, FAM43A, FAM89A, FAM90A1, FARP1, FASN, FBXL16, FBXO34, FES, FGFR1, FKBP4, FLT1, FN1, FOSL1, FOSL2, FOXM1, FOXO6, FSCN1, FUT5, GABBR1, GAD1, GADD45G, GALNT3, GBP1, GFOD1, GFPT2, GIPR, GJC2, GLA, GNA15, GP5, GPAT3, GRB7, GRHL1, GRID2IP, GRIK5, GRM2, GSTM3, GTPBP1, GUCY1A1, GZMA, H1-3, H2BC12, H2BC18, H2BC5, H3C6, HAVCR1, HBEGF, HIC1, HJURP, HOMER1, HPCAL4, HR, HSD17B13, HSP90AA1, HSPA1A, HSPA1B, HSPA2, HSPA6, HSPD1, HSPE1, HSPH1, HYKK, ICAM1, IDNK, IER5L, IFIT3, IGF2BP1, IGF2BP2, IGFALS, IGFBP3, IGFBP4, IKZF4, IL12RB2, IL13, IL18RAP, IL2, IL2RB, ILDR2, IQSEC3, IRF1, IRF4, IRF8, ITGA1, JAG1, JUP, KANK1, KANK2, KCNG3, KCNH4, KCNJ12, KCNK5, KHK, KIAA0040, KIF14, KIF18B, KIF20A, KIF23, KIF2C, KIF5C, KIFC1, KIRREL1, KIT, KLF10, KLF8, KLF9, KLRB1, KRABD2, LAG3, LAPTM4B, LARGE2, LCA5, LDLR, LDOC1, LGALS4, LIMA1, LMNA, LMTK3, LPCAT2, LRP1, LSR, LUZP1, LYPD3, LYPLAL1, MAF, MAFF, MAK, MAP2K3, MAP3K8, MAPRE3, MATN1, MBLAC2, MBTPS2, MCOLN2, MCOLN3, METRNL, MFSD2A, MGLL, MICB, MKI67, MLC1, MLF1, MMD, MMP11, MMP14, MMP15, MMRN2, MSS51, MTCL3, MTERF2, MUC13, MYCN, MYO1F, MYOM2, MYRF, MYZAP, N4BP3, NAB2, NACC2, NAMPT, NANOS1, NCR3LG1, NDFIP2, NDST1, NECTIN1, NECTIN3, NEFM, NEU1, NEXMIF, NFKB1, NFKB2, NFKBID, NINJ1, NINJ2, NKD2, NOXA1, NPIPB2, NPTX1, NR3C2, NR4A1, NR4A3, NRIP3, NRP2, NTRK1, NUDT16, NUDT6, NUSAP1, NUTM2A, OCM, OSR2, P2RX1, PAIP2B, PAK3, PALD1, PALLD, PCED1B, PDCD1, PDE4A, PDE8B, PDGFA, PDGFB, PDK1, PDLIM1, PDZD2, PDZD4, PEA15, PER2, PERP, PFN2, PGAP1, PHLDA1, PHLDB1, PHLDB3, PHTF1, PIK3AP1, PIP5KL1, PKIG, PKP2, PLAUR, PLB1, PLCB1, PLCH2, PLEK2, PLEKHA2, PLEKHA7, PLEKHB2, PLEKHG3, PLEKHH2, PLEKHO2, PLPP6, PMEPA1, PNMA3, PNP, PODXL, POU5F1B, PPP1R16B, PPP1R3E, PRDM1, PRDX1, PROX1, PTER, PTPRB, PTPRN2, RAB17, RAB20, RAB8B, RAD54L, RAI2, RALGPS1, RAMP1, RAPSN, RARA, RARG, RASAL1, RASSF2, RASSF8, RBBP8, RBM43, REL, RELB, RELT, RFX2, RGPD2, RGS13, RGS16, RHBDF2, RHOB, RILPL2, RNF168, RNF175, RNF19B, RRM2, RSPH1, RTL5, S100P, S1PR3, SACK1F, SACK1G, SAMD12, SAXO5, SCD, SDC4, SDCBP2, SDK1, SDK2, SEMA3B, SEMA4A, SEMA7A, SERPINE1, SERPINE2, SESN2, SGIP1, SH2D2A, SH3RF1, SHB, SHF, SHISA2, SIK2, SLC16A3, SLC1A4, SLC1A5, SLC25A19, SLC25A20, SLC25A4, SLC25A42, SLC25A43, SLC25A45, SLC26A7, SLC29A1, SLC30A3, SLC33A2, SLC35F2, SLC38A3, SLC39A14, SLC39A8, SLC3A1, SLC46A3, SLC5A3, SLC60A1, SLC6A8, SLC7A5, SLCO4A1, SLCO4C1, SLFN11, SLFN12L, SMIM3, SMOX, SNCA, SNRNP25, SOX8, SPAG1, SPAG4, SPAG8, SPATA6, SPHK1, SPINDOC, SPNS2, SPRED2, SPRY4, SPSB1, ST3GAL6, STAP1, STARD4, STARD8, STIP1, STON1, STON1-GTF2A1L, STOX2, STX11, STX1A, STXBP1, SYAP1, SYCE2, SYT13, TARP, TBK1, TBX21, TEAD1, TEDC1, TEKTIP1, TESC, TEX14, TGFA, TGFBR3, THBS1, TIFA, TIMP3, TINCR, TKTL1, TLR10, TMBIM1, TMEM119, TMEM184B, TMEM217, TMEM220, TMEM272, TMEM37, TMEM44, TMEM59L, TMPRSS5, TMPRSS6, TNF, TNFRSF12A, TNFRSF13C, TNFRSF18, TNFRSF1B, TNFRSF21, TNFRSF4, TNFRSF9, TNFSF9, TNIP3, TOMM20L, TOP2A, TPPP, TPTE2, TPX2, TRH, TRIB1, TRIM7, TRIP10, TSPAN2, TTC34, TUB, TUBB2B, TUBB4A, TUBB4B, TXLNA, TXNIP, TYMP, UAP1, UBQLNL, UHRF1, ULBP2, UNC5B, UPK3B, VASP, VDR, WBP2NL, WHRN, WWC1, XKRX, YPEL1, ZBP1, ZBTB38, ZC3H12D, ZCCHC12, ZCCHC24, ZDHHC11B, ZDHHC24, ZFP36, ZFP62, ZFPM1, ZNF135, ZNF169, ZNF19, ZNF296, ZNF385A, ZNF396, ZNF441, ZNF471, ZNF497, ZNF618, ZNF619, ZNF704, ZNF853, ZSWIM6

Column: NIHMS1890046-supplement-Table_S3__Bulk_RNA-Seq-Based_Naive_CD4_T_Cell_Differential_Gene_Expression__Related_to_Figure_4.xlsx-UCB_vs_Adult-Unnamed_0
Caption: genes (clusters 4 and 5) highlighted in Figures 4B and 4C and listed in **Table S3**
Genes (800): AASS, ABCA3, ABHD17C, ABI3, ABTB2, ACACB, ACBD7, ACER2, ACOT11, ACSL6, ACVR1C, ADAM12, ADAM19, ADAM23, ADAMTS7, ADAMTSL1, ADAMTSL5, ADGRG5, ADGRG6, ADRB2, ADSS1, AFF2, AFMID, AGPAT4, AIF1, AIF1L, ALB, ALCAM, ALDH4A1, ALG1L2, ALOX12B, ALOXE3, ALPK2, AMN, ANGPTL6, ANKK1, ANKRD13B, ANKRD18A, ANKRD30BL, ANKRD50, AOAH, APC2, APH1B, AQP7, AR, ARAP3, ARHGAP32, ARHGEF40, ARID3A, ARMCX1, ARRDC3, ASB9, ASIC1, ATP1B1, ATP2B3, AURKC, AUTS2, B4GALT2, B4GALT6, BAIAP2, BAIAP2L1, BAIAP3, BASP1, BCL11A, BCL2A1, BEGAIN, BEND3, BEND4, BEX5, BFSP1, BMF, BMPR1A, BTBD3, C14orf132, C17orf107, C19orf38, C1orf21, C2orf66, C3orf52, C7orf57, CACNA1I, CALCRL, CALD1, CALHM2, CAMK1, CAMSAP2, CAMSAP3, CAPG, CATSPER2, CBX2, CBX8, CCDC13, CCDC167, CCDC50, CCDC9B, CCL20, CCNE2, CCR4, CCRL2, CD101, CD200, CD302, CD38, CD40, CD79B, CD8B, CD93, CDC14B, CDC42BPB, CDC50B, CDCA7, CDCA7L, CDHR1, CDK18, CDK2AP1, CDS1, CDT1, CEACAM1, CEL, CEP126, CFAP47, CFAP91, CFAP96, CHI3L2, CHN1, CHN2, CHRNA3, CHST15, CHST2, CIBAR1, CLDN1, CLIC6, CLIP3, CLSPN, CMBL, CNN3, CNNM1, CNTLN, COL11A2, COL1A2, COL4A5, COL5A1, COL6A1, COL9A2, CPM, CPQ, CPT1A, CPT1C, CPXM1, CRB3, CREB3L4, CRIM1, CRYGN, CSF1, CSF3R, CSMD1, CST3, CST7, CTIF, CTLA4, CTNNA1, CTSH, CTSL, CTSW, CTSZ, CTU1, CUX2, CXCR3, CXCR5, CYB561, CYB5A, CYP2C8, CYP2J2, CYRIA, DACH1, DACT1, DACT3, DAPK1, DBN1, DBNDD1, DCBLD1, DDR2, DENND2C, DERL3, DHRS7, DIPK1B, DISP3, DIXDC1, DLG5, DOCK3, DOLPP1, DORIP1, DPF3, DPPA4, DPY19L2, DPYSL4, DRAM1, DRICH1, DSCAML1, DUSP19, DUSP6, DYNC2H1, E2F1, E2F2, EBF4, ECE2, ECRG4, ECT2, EDA, EEPD1, ELAPOR1, ELOVL4, EML5, ENO2, ENPP5, EOGT, EPAS1, EPDR1, EPOP, ERRFI1, ERVH48-1, ESPNL, ETNK2, EVA1A, EVA1C, EVI2B, EVI5, EXTL2, F2R, F5, FA2H, FABP5, FAM111B, FAM13A, FAM153A, FAM169A, FAM171B, FAM43A, FAM89A, FAR2, FARP1, FBLN2, FBP1, FBXL8, FBXO2, FCHSD1, FGF22, FGF9, FGFBP2, FGFR1, FGFR3, FHIP1A, FLT1, FLT4, FN1, FNBP1L, FOXM1, FREM3, FRMD4A, FRMD6, FSD1, FTCD, FURIN, FXYD7, FZD3, GALNT18, GALNT6, GAS2L1, GAS7, GBP5, GFOD2, GFRA2, GIN1, GINS2, GINS3, GIPR, GLI1, GLIS3, GLS2, GNA15, GNAI1, GNAO1, GNB3, GNG8, GP1BB, GPAT3, GPR153, GPR171, GPR63, GPSM2, GRAMD1B, GRIK5, GRIN1, GRIP1, GRK7, GRTP1, GSTM3, GUCA1B, GZMA, H1-0, H1-3, H2AC25, H2AC6, H2BC12, H3C12, H4C12, H4C9, HABP4, HBEGF, HEMGN, HERC5, HES1, HGD, HID1, HLA-DPA1, HLA-DPB1, HMGB3, HPGD, HPSE, HRH2, HSD11B1L, HSF4, HSPA2, HSPA4L, HTR6, HUS1B, HVCN1, IGF2BP3, IGFBP2, IGFBP3, IGFBP4, IGFBP5, IGSF9B, IKZF2, IKZF4, IL12RB2, IL17RE, INSR, INTU, IQGAP3, IRF6, IRF8, ITGA1, ITGA11, ITPRIPL1, JADE3, JAG1, JAG2, JAKMIP2, JAKMIP3, JUP, KALRN, KANK1, KANK2, KAZN, KBTBD6, KCNA2, KCNC3, KCNMB1, KCTD1, KCTD11, KCTD15, KDF1, KHDC1, KIAA0408, KIF21A, KIF24, KIF26B, KIF2C, KIF5C, KIF7, KIFC1, KIR3DL2, KIRREL1, KIT, KLF4, KLF9, KLHDC7B, KLRG1, KLRK1, KRT18, KRT72, KRT73, KRT74, LAG3, LAMC3, LARGE2, LDB2, LDLR, LETM1, LGR4, LIFR, LIMS2, LIPC, LMO4, LMTK3, LONRF3, LPCAT2, LRFN4, LRP1, LRP12, LRP1B, LRP5, LRRC2, LRRN1, LRTOMT, LSR, LTF, MACIR, MAGI3, MAML3, MAP3K20, MAP3K5, MAP3K8, MAPRE3, MATCAP1, MATK, MBOAT2, MCAM, MCC, MCOLN2, MCTP1, MCTP2, MDGA1, MDK, MEAK7, MEX3B, MFSD6L, MGAT5B, MGLL, MICA, MICAL2, MICAL3, MID2, MINAR1, MIOX, MKRN3, MLF1, MMP28, MMRN2, MOCS1, MPP2, MPPED2, MPST, MPZL1, MT1F, MTCL1, MTCL2, MTCL3, MTHFD1L, MUC13, MYBL2, MYCBPAP, MYO18B, MYORG, MYZAP, MZB1, NAALADL1, NACC2, NANP, NAP1L2, NBPF15, NCAPH, NDN, NDNF, NDST1, NEDD4, NEFH, NEFL, NEFM, NEO1, NEXMIF, NFIL3, NHSL3, NIBAN1, NIPSNAP3B, NKD2, NKG7, NKX3-1, NLGN4X, NLRP14, NLRP3, NOTCH4, NOXA1, NPDC1, NPTXR, NR2F6, NR3C2, NRCAM, NREP, NRGN, NRP2, NSUN7, NTSR1, NUTM2E, NYNRIN, OPLAH, OPN3, OR52N4, OSBP2, OSGIN1, OSM, OTUD7B, P2RY1, P2RY14, P3H3, P3R3URF-PIK3R3, PAK1, PALD1, PALM2AKAP2, PAM, PANK1, PAQR4, PARD3, PATJ, PAWR, PBX1, PCSK4, PCTP, PDE6G, PDE7B, PDGFA, PDLIM1, PDZD7, PEG3, PER3, PERP, PEX12, PGBD1, PHACTR1, PHETA2, PHLDA1, PHLDB1, PIANP, PIF1, PIGZ, PIK3R3, PIK3R6, PKP2, PLA2G4A, PLCB4, PLCD4, PLCH2, PLEKHA5, PLEKHD1, PLEKHG1, PLEKHG3, PLEKHH2, PLGLB2, PLIN5, PLPP3, PLXNA4, PNMA5, PNMA8A, POLE2, POU6F1, PPP1R16A, PPP4R4, PRICKLE4, PRKCG, PRKN, PROX1, PRRT1, PRSS36, PRXL2C, PSPH, PTGER2, PTGFRN, PTGIR, PTK7, PTPRK, PXMP2, PYCARD, RAB11FIP5, RAB23, RAB25, RAB34, RAB38, RADX, RAI14, RAI2, RAMP1, RAPGEF5, RASD2, RASSF6, RBM11, RGMA, RGPD2, RHOB, RHOU, RIC3, RIDA, RMI2, RNASE6, RNF135, RNF144B, RNF17, RNF175, ROBO1, ROR1, RSPO4, RTKN, RTKN2, RUFY4, S100A11, S100Z, S1PR2, SAMD12, SAMD3, SANBR, SARDH, SARM1, SCCPDH, SCD, SCN9A, SDC4, SELENOM, SEMA5A, SEPTIN11, SERP2, SERPINB6, SERPINF1, SERPINF2, SESN2, SESN3, SFN, SGCB, SGSM1, SH2D4A, SH3BP4, SH3PXD2B, SH3RF1, SHF, SHISA2, SIAH3, SIGLEC6, SLC16A2, SLC16A6, SLC18A2, SLC22A17, SLC25A4, SLC29A1, SLC2A6, SLC2A9, SLC30A3, SLC33A2, SLC35F2, SLC3A1, SLC46A1, SLC49A3, SLC4A5, SLC5A2, SLC7A3, SMAD1, SMARCD3, SMC4, SMIM1, SMOX, SNAI1, SNAI3, SNX11, SNX24, SOCS2, SORCS3, SOX4, SPART, SPECC1, SPHK1, SPIN2B, SPON1, SPON2, SPRED2, SPRY1, SPRY2, SPRYD7, SPSB1, SPSB2, SPTBN4, SPTBN5, SSBP4, SSTR3, ST3GAL6, STAP2, STARD8, STAT4, STX1B, STXBP1, SVIP, SWAP70, SYDE2, SYN1, SYNGR3, TBC1D16, TBK1, TBXAS1, TCEAL3, TCF4, TCF7L2, TDRD12, TEF, TENM1, TESC, TET1, TFPI, TGFA, TGFBR3, THNSL2, TIGD2, TIGIT, TIMD4, TINCR, TJP3, TLN2, TLR1, TLR6, TMEM156, TMEM184A, TMEM200A, TMEM220, TMEM44, TMEM45B, TMEM62, TMEM79, TMOD1, TNFRSF13C, TNFRSF21, TNFSF9, TNXB, TOX, TOX2, TP53I3, TP53INP1, TPPP, TRAM1L1, TRIB1, TRIM2, TRIM32, TRIO, TRIQK, TRPC1, TSHZ2, TSPAN2, TSPYL5, TTC12, TTK, TUBB2B, TYRO3, UHRF1, UNC5B, UQCC3, VANGL1, VANGL2, VASH1, VEGFA, VIPR2, VPS37D, VWA3A, VXN, WASF1, WDFY4, WDR86, WEE1, WIPI1, WNK3, WNT7A, WWC1, XAF1, XDH, YBX3, YPEL4, ZBTB16, ZBTB38, ZC3H12D, ZC3HAV1L, ZCCHC12, ZDHHC11, ZDHHC11B, ZDHHC14, ZFP37, ZFYVE9, ZIM2, ZNF135, ZNF165, ZNF2, ZNF215, ZNF229, ZNF296, ZNF334, ZNF404, ZNF423, ZNF462, ZNF483, ZNF660, ZNF662, ZNF704, ZNF711, ZNF730, ZNRF1, ZSCAN23, ZSWIM5
